Paper: PMC2802852
Gene lists read by software from the paper's tables and supplementary files (Rummagene). Names were converted to human gene symbols, whatever the organism studied; row order is not kept.

Column: v1.xml-Table_2-Genes_Symbols
Genes (5): TSHZ2, BCAS1, PFDN4, ZNF217, CYP24A1
